Paper: PMC12484469
Gene lists read by software from the paper's tables and supplementary files (Rummagene). Names were converted to human gene symbols, whatever the organism studied; row order is not kept.

Column: 12672_2025_3500_MOESM4_ESM.xlsx-Supplementary_Table_1-Activated_B_cell
Genes (24): ADAM28, AKNA, ARHGAP25, BACH2, BLK, CCL21, CD180, CD19, CD27, CD38, CD79B, CLEC17A, CLEC9A, CLECL1, CR2, FCRL2, GNG7, HLA-DOB, MICAL3, MS4A1, PNOC, SPIB, TCL1A, TNFRSF17

Column: 12672_2025_3500_MOESM4_ESM.xlsx-Supplementary_Table_1-Activated_CD4_T_cell
Genes (25): AIM2, BIRC3, BRIP1, CCL20, CCL4, CCL5, CCNB1, CCR7, DUSP2, ESCO2, ETS1, EXO1, EXOC6, IARS1, ITK, KIF11, KNTC1, NUF2, PRC1, PSAT1, RGS1, RTKN2, SAMSN1, SELL, TRAT1

Column: 12672_2025_3500_MOESM4_ESM.xlsx-Supplementary_Table_1-Activated_CD8_T_cell
Genes (26): ADRM1, AHSA1, C1GALT1C1, CCT6B, CD37, CD3D, CD3E, CD3G, CD69, CD8A, CETN3, CSE1L, GEMIN6, GNLY, GPT2, GZMA, GZMH, GZMK, IL2RB, LCK, MPZL1, NKG7, PIK3IP1, PTRH2, TIMM13, ZAP70

Column: 12672_2025_3500_MOESM4_ESM.xlsx-Supplementary_Table_1-Activated_dendritic_cell
Genes (35): ABCD1, ACTR3, ATP5F1B, ATP5MG, ATP6V1A, BCL2L1, C1QB, C1QC, CAPG, CCL3L3, CCNA1, CD207, CD302, CEACAM8, CLEC4C, HLA-DQA2, NOS2, RAB1A, RHOA, SIGLEC5, SLA, SLAMF9, SLC25A37, SNURF, SPCS3, SRA1, TNFAIP2, TNFRSF6B, TNFSF14, TREM1, TREML1, TREML4, UBD, VNN2, XPO6

Column: 12672_2025_3500_MOESM4_ESM.xlsx-Supplementary_Table_1-CD56bright_natural_killer_cell
Genes (37): ABAT, BCL11B, C5orf15, CDH3, CDHR1, CLIC2, COX7A2L, CREB3L4, CSF1, CSNK2A2, CSTA, CSTB, CTPS1, CTSD, CYP27B1, DCAF12, DYNLL1, EIF3M, ELMOD3, ENTPD5, FST, GATA2, GMPR, GPR137B, HDC, HDGFL2, HEY1, HOXA1, HS2ST1, HS3ST1, KRT86, METTL21A, MLST8, MYL6B, NAA16, SMCO4, TOGARAM2

Column: 12672_2025_3500_MOESM4_ESM.xlsx-Supplementary_Table_1-CD56dim_natural_killer_cell
Genes (16): AKR7A3, CYP27A1, DDX55, DYRK2, GPRC5C, GRIN1, HLA-E, IL21R, KIR2DS1, KIR2DS2, KIR2DS5, NOTCH3, PORCN, PSMC4, RPL37A, UPP1

Column: 12672_2025_3500_MOESM4_ESM.xlsx-Supplementary_Table_1-Central_memory_CD4_T_cell
Genes (27): ABHD3, AHNAK, AQP3, BMI1, BZW2, CD63, COL4A1, CYLD, ELMO2, FYN, GLIPR1, GSS, IFITM2, ITGB1, ITGB2, KLF5, LSP1, NDUFB9, PGGHG, PKM, SFXN3, SIRPG, SMAD4, STX4, TRADD, VIM, XRCC6

Column: 12672_2025_3500_MOESM4_ESM.xlsx-Supplementary_Table_1-Central_memory_CD8_T_cell
Genes (21): ACTN4, ADAM12, ADCY9, F13A1, FCER1G, FCGR3B, FGF7, FKBP4, GLUD1, GM2A, GUSB, IL1RN, NOL11, NTRK1, RARA, RNF128, SIGLEC1, TNFRSF11A, TOX4, UBA52, ULBP1

Column: 12672_2025_3500_MOESM4_ESM.xlsx-Supplementary_Table_1-Effector_memeory_CD4_T_cell
Genes (27): ATM, CASP3, CASQ1, CAVIN2, CD300E, DARS1, DOCK9, EXOSC9, EZH2, GDE1, IL34, NCOA4, NEFL, PDGFRL, PTGS1, REPS1, SCG2, SIGLEC14, SIGLEC6, TAL1, TFEC, TIPIN, TPK1, UQCRB, USP9Y, WIPF1, ZCRB1

Column: 12672_2025_3500_MOESM4_ESM.xlsx-Supplementary_Table_1-Effector_memeory_CD8_T_cell
Genes (25): ACAP1, APOL3, ARHGAP10, ATP10D, C3AR1, CCR5, CD160, CD55, CFLAR, CMKLR1, DAPP1, FCRL6, FLT3LG, GZMM, HAPLN3, HLA-DMB, HLA-DPA1, HLA-DPB1, IFI16, LIME1, LTK, NFKBIA, SETD7, SIK1, TRIB2

Column: 12672_2025_3500_MOESM4_ESM.xlsx-Supplementary_Table_1-Eosinophil
Genes (16): ADGRE3, DACH1, DAPK2, DEPDC5, FOSB, GIPR, GPR183, GPR65, IL5RA, IRAG2, NR4A3, P2RY14, PDE6C, PKD2L2, RRP12, ST3GAL6

Column: 12672_2025_3500_MOESM4_ESM.xlsx-Supplementary_Table_1-Gamma_delta_T_cell
Genes (30): ACP5, AQP9, BTN3A2, C1orf54, CARD8, CCL13, CCL18, CD209, CD33, CD36, CDK5, DBNL, FABP1, FABP5, FADD, IL10RB, KLHL7, KLRF1, KRT80, LAMC1, LCORL, LGALS1, LMNB1, MAPK7, MFAP3L, MINPP1, MPL, RPS24, RPS7, RPS9

Column: 12672_2025_3500_MOESM4_ESM.xlsx-Supplementary_Table_1-Immature_B_cell
Genes (18): CD22, CYBB, FCRL1, FCRL3, FCRL5, FCRLA, HDAC9, HLA-DQA1, HVCN1, NCF1, NIBAN3, P2RY10, RUBCN, SP100, STAP1, TAGAP, TXNIP, ZCCHC2

Column: 12672_2025_3500_MOESM4_ESM.xlsx-Supplementary_Table_1-Immature_dendritic_cell
Genes (23): ACADM, AHCYL1, ALDH1A2, ALDH3A2, ALDH9A1, ALOX15, AMPD2, AMT, ARL1, ATIC, ATP5F1A, C1orf162, CAPZA1, CLTB, CSF3R, INPP5F, LILRA5, PLAU, RAB38, RDX, RRAGD, SLC18A2, TACSTD2

Column: 12672_2025_3500_MOESM4_ESM.xlsx-Supplementary_Table_1-Macrophage
Genes (33): AIF1, BASP1, C5AR2, CCL1, CCL14, CCL23, CCL26, CD300LB, CD4, CNR1, CNR2, CRYBB1, EIF1, EIF4A1, FES, FPR1, FPR2, FRAT2, FRMD4A, FZD2, GASK1B, GPR27, HK3, HNMT, HRH1, IGSF6, MS4A2, NME8, NPL, RNASE2, SLC15A3, VNN1, WNT5B

Column: 12672_2025_3500_MOESM4_ESM.xlsx-Supplementary_Table_1-Mast_cell
Genes (17): ADAMTS3, ARHGAP15, CMA1, CPA3, CPM, CTSG, EGR3, FCN1, FTL, HSPA6, ITGA9, PILRA, PTGS2, RNASE3, S100A4, SIGLEC8, SLC6A4

Column: 12672_2025_3500_MOESM4_ESM.xlsx-Supplementary_Table_1-MDSC
Genes (20): CCR2, CD14, CD2, CD86, CXCR4, FCGR2A, FCGR2B, FCGR3A, FERMT3, GPSM3, IL18BP, IL4R, ITGAL, ITGAM, PARVG, PSAP, PTGER2, PTGES2, S100A8, S100A9

Column: 12672_2025_3500_MOESM4_ESM.xlsx-Supplementary_Table_1-Memory_B_cell
Genes (14): AICDA, CCNA2, CDKN3, CLCN5, ENPP1, FCER1A, FCRL4, MYC, RUNX2, SORL1, SOX5, STAT5A, STAT5B, TLR9

Column: 12672_2025_3500_MOESM4_ESM.xlsx-Supplementary_Table_1-Monocyte
Genes (20): ACTG1, ANXA5, ASGR1, ASGR2, ATP6V1B2, CD1D, CFL1, CFP, CTBS, DAZAP2, HIVEP2, IKZF1, MARCKSL1, MBP, MMP15, PNPLA6, PQBP1, TEX264, TMBIM6, UPK3A

Column: 12672_2025_3500_MOESM4_ESM.xlsx-Supplementary_Table_1-Natural_killer_cell
Genes (33): AKT3, AXL, BCL2, BST2, CDC5L, CDH2, CRTAM, CSF2RA, CTSZ, CXCL1, CYRIA, CYTH1, DAXX, DGKH, DLL4, DPYD, ERBB3, F11R, FASLG, FCGR1A, FGF18, FN1, FSTL1, FUCA1, FUT5, FZR1, GBP3, GLS2, GRB2, IGFBP5, KANK2, LDB3, LST1

Column: 12672_2025_3500_MOESM4_ESM.xlsx-Supplementary_Table_1-Natural_killer_T_cell
Genes (44): ADGRE1, BTN2A2, CCDC88A, CD101, CD109, CLEC1A, CNPY3, CNPY4, CREB1, CRTC2, CRTC3, CSF2, FOSL1, FUT4, HSPA4, HSPB6, ICAM2, IL32, ISM2, ITIH2, KDM4C, KIR2DL1, KIR2DL3, KIR2DS4, KIR3DL1, KIR3DL2, KIRREL3, KLRC1, KLRG1, LAMP2, LILRB5, MICB, NCR1, NFATC2IP, PDPN, SDCBP, SLC7A7, SPP1, THBD, TREM2, TSLP, UBASH3A, VCAM1, YBX2

Column: 12672_2025_3500_MOESM4_ESM.xlsx-Supplementary_Table_1-Neutrophil
Genes (17): APOBEC3A, BTNL8, CASP5, CDA, CHST15, CREB5, CXCR1, CXCR2, FFAR2, HAL, INKA2, MAK, MGAM, MMP25, S100A12, STEAP4, TNFRSF10C

Column: 12672_2025_3500_MOESM4_ESM.xlsx-Supplementary_Table_1-Plasmacytoid_dendritic_cell
Genes (32): ABTB1, CBX6, CD300LF, DAB2, DDX17, EMP3, ENG, FCAR, GABARAP, GPX1, HIGD1A, IDH3A, IGF1, IL3RA, ITGA2B, KLHL21, KRT23, MAGED1, MSRB1, NUCB2, OFD1, OGT, PDIA4, PHRF1, PROK2, RALB, RETNLB, RNF141, SEC14L1, SERTAD2, SIRPA, TMED2

Column: 12672_2025_3500_MOESM4_ESM.xlsx-Supplementary_Table_1-Regulatory_T_cell
Genes (20): CCL3L1, CD72, CLEC5A, FOXP3, ITGA4, L1CAM, LIPA, LRP1, LRRC42, MARCO, MMP12, MNDA, MRC1, MS4A6A, PELO, PLEK, PRSS23, PTGIR, ST8SIA4, STAB1

Column: 12672_2025_3500_MOESM4_ESM.xlsx-Supplementary_Table_1-T_follicular_helper_cell
Genes (36): ADA2, B3GAT1, BCL6, CD200, CD83, CD84, CDK5R1, CEBPA, CHST12, CLEC10A, CLEC4A, CLIC3, CSF1R, CTSS, DPP4, FGF2, GPR18, IVNS1ABP, KIR2DL2, LGMN, LRRC32, MC5R, MICA, NCAM1, NCR2, NRP1, PDCD1, PDCD1LG2, PDCD6, PRDX1, RAE1, RAET1E, SIGLEC7, SIGLEC9, SYNM, TYRO3

Column: 12672_2025_3500_MOESM4_ESM.xlsx-Supplementary_Table_1-Type_1_T_helper_cell
Genes (76): ADAM8, AHCYL2, ALCAM, B3GALNT1, BBS12, BST1, CALD1, CD151, CD47, CD48, CD52, CD53, CD59, CD6, CD68, CD7, CD70, CD96, CFHR3, CHRM3, CLEC7A, COL23A1, COL4A4, COL5A3, DAB1, DLEU7, DOC2B, DUSP14, EMP1, ENC1, F12, FBXO30, FCGR2C, FURIN, GAB3, GATM, GFPT2, GPR25, GREM2, HAVCR1, HSD11B1, HTR2B, HUNK, ICAM3, IGF2, IL12A, IRF1, ITGB4, LTC4S, MAN1B1, MDH1, METRNL, MMD, MOCOS, P2RX5, RCSD1, RETREG1, RGS16, RYR1, SAV1, SELE, SELP, SH3KBP1, SIGLEC10, SIT1, SKAP1, SLC35B3, STAC, TBX21, THUMPD2, TIGIT, TLR8, TNFRSF1A, TRAF1, TRAF3IP2, ZEB2

Column: 12672_2025_3500_MOESM4_ESM.xlsx-Supplementary_Table_1-Type_17_T_helper_cell
Genes (27): ABCA1, ABCB1, ADAMTS12, ANK1, ANKRD22, B3GALT2, C2CD4A, C2CD4B, CA2, CAMTA1, CCR9, CD40, CEACAM3, DRC2, IFT80, IL17A, IL17C, IL17F, IL17RA, IL17RC, IL17RE, IL23A, ILDR1, LONRF3, PTGDR2, SH2D6, TNIP2

Column: 12672_2025_3500_MOESM4_ESM.xlsx-Supplementary_Table_1-Type_2_T_helper_cell
Genes (29): ASB2, BIRC5, CDC25C, CDC7, CENPF, CSRP2, CXCR6, DAPK1, DHFR, DLC1, DNAJC12, DUSP6, EVI5, GATA3, GNAI1, GSTA4, HELLS, IL26, LAIR2, LAMP3, NRP2, OSBPL1A, PDE4B, PHLDA1, PLA2G4A, RAB27B, RBMS3, RNF125, TMPRSS3

Column: 12672_2025_3500_MOESM5_ESM.xlsx-Sheet1-MES-subtype
Genes (59): A2M, ACTN1, ANGPTL4, ANXA1, ANXA2, APOE, ASNS, BNIP3L, C1S, C3, CHI3L1, CLIC1, CLIC4, CTSB, DNAJB9, EGLN3, EMP3, EPAS1, GDF15, GFPT2, GJA1, HERPUD1, IFITM3, IGFBP3, IGFBP7, MGP, MT1E, NAMPT, NNMT, NRN1, PFKP, PGK1, PLOD2, PLP2, PPP1R15A, PRDX6, RCAN1, S100A10, S100A11, S100A16, SERPINA3, SERPINE1, SERPING1, SERTAD1, SLC2A3, SLC39A14, SLC6A6, SOD2, SPP1, SQSTM1, TAGLN2, TIMP1, TNFRSF1A, TRAM1, TUBA1C, UFM1, VIM, WWTR1, XPOT

Column: 12672_2025_3500_MOESM5_ESM.xlsx-Sheet1-OPC-subtype
Genes (40): ALCAM, APOD, BCAN, BCAS1, CNP, CNTN1, DBI, EPB41L2, FABP5, FGF12, FIBIN, FXYD6, GPR17, GPR37L1, LHFPL3, LIMA1, LMF1, NEU4, NKAIN4, NLGN3, OLIG1, OMG, P2RX7, PACC1, PCDHGC3, PGRMC1, PLAAT1, PLP1, PMP2, PSAT1, PTPRZ1, RNF13, SCD5, SCRG1, SERINC5, SIRT2, THY1, TNR, TTYH1, VCAN

Column: 12672_2025_3500_MOESM5_ESM.xlsx-Sheet1-NPC-subtype
Genes (33): ATP1B1, BLCAP, CD200, CD24, CEP170, CRABP1, DBN1, DDAH2, DPYSL3, ELAVL4, ENO2, FNBP1L, GNG3, KIF5C, LBH, MAP1B, MLLT11, NFIX, NREP, NSG1, PAK3, PKIA, RBFOX2, RND3, SEPTIN3, SNAP25, SOX4, STMN2, STMN4, TAGLN3, TCF4, TUBB3, UCHL1

Column: 12672_2025_3500_MOESM5_ESM.xlsx-Sheet1-AC-subtype
Genes (33): AQP4, ATP1A2, ATP1B2, CLU, CST3, DBI, EDNRB, F3, FABP7, GATM, GPM6B, HEPN1, HEY1, HOPX, MT3, NDRG2, PCDHGC3, PLTP, PMP2, PMP22, PON2, PRCP, PTPRZ1, RAB31, RAMP1, S100A16, S100B, SLC1A3, SPARC, SPARCL1, TMT1B, TSPAN7, TTYH1
